Paper: PMC8007369
Gene lists read by software from the paper's tables and supplementary files (Rummagene). Names were converted to human gene symbols, whatever the organism studied; row order is not kept.

Column: OMCL2021-5517777.nxml--Target_gene
Caption: mitochondrial biogenesis and bioenergetics and a decrease in ROS level and cell apoptosis [72]. **Table 4**  Roles and mechanisms of mitomiRs in mitochondrial homeostasis on dynamics, mitophagy, calcium transport, and mtDNA maintenanceMFN2FUNDC1MINOS1 GPD2 LRPPRCCX3CL1MCUCYP27b1POLBINSR, IRS1TFAM16S rRNA
Genes (6): BCL2, BMI1, CASP9, HAX1, MCL1, VEGFA
